Paper: PMC8563960
Source: Rummagene, which extracts columns of genes from supplementary tables. Genes are given as human symbols even where the study used another organism, and not in the table's order.

Column: 41418_2021_808_MOESM1_ESM.docx-3-Antibody
Caption: H2Bub1 levels in IBD sections, resection specimens of 18 Crohn’s disease patients (Supplementary Table **S1**)  Supplementary Tables, Supplementary Figure Legends
Genes (7): PECAM1 VDR RNF40 RNF20 HSPA8 PTPRC MUC2
